Paper: PMC3770665
Source: Rummagene, which extracts columns of genes from supplementary tables. Genes are given as human symbols even where the study used another organism, and not in the table's order.

Column: pone.0074205.s001.doc-0-Target
Caption: performed using SYBR green and the Applied Biosystems 7900 HT sequence detection system (see **Table S1**)  Primer sequences for real time RT-PCR. (DOC)  Click here for additional data file
Genes (13): CREM, DKK2, FGF23, IL6, NOS2, PTGS2, RCAN1, RUNX2, SMAD5, SPP1, TNFRSF11B, TNFSF11, VEGFA
